Gene lists read by software from the paper's tables and supplementary files (Rummagene). Names were converted to human gene symbols, whatever the organism studied; row order is not kept.

Genes (5): ALDH18A1, APEX1, CAT, GAPDH, SOD1
Column: 12298_2025_1571_MOESM1_ESM.docx-0-Gene_Name

Paper: PMC12006602
